Paper: PMC11839473
Gene lists read by software from the paper's tables and supplementary files (Rummagene). Names were converted to human gene symbols, whatever the organism studied; row order is not kept.

Column: 43587_2024_762_MOESM3_ESM.xlsx-ST6-Supplementary_Table_6_Ovarian_aging_specific_genes
Genes (2092): A2M AAMDC AASS ABCA1 ABCA4 ABCA6 ABCC4 ABCD4 ABHD6 ABI1 ABL2 ABLIM3 ABO ABTB2 ACACA ACAP1 ACAP2 ACER3 ACIN1 ACOT11 ACSL4 ACSM1 ACSM3 ACSS2 ACTG1 ACTR3 ACYP2 ADAM10 ADAM12 ADAM17 ADAM23 ADAM28 ADAMTS1 ADAMTS16 ADAMTS6 ADAMTS9 ADARB1 ADCY8 ADD3 ADGRG3 ADGRG6 ADGRL2 ADGRL3 ADK ADM AFAP1L2 AFDN AFF1 AFF2 AFF3 AFF4 AGFG2 AGO2 AGO3 AGTPBP1 AHCTF1 AHCYL2 AHNAK AKAP10 AKAP11 AKAP6 AKAP8L AKAP9 AKT3 ALCAM ALDH1A1 ALG13 ALMS1 ALPK1 ALPK3 AMMECR1 ANAPC1 ANAPC16 ANAPC4 ANGPT2 ANK2 ANK3 ANKFY1 ANKH ANKIB1 ANKRD11 ANKRD12 ANKRD13C ANKRD17 ANKRD26 ANKRD28 ANKRD44 ANKRD52 ANKRD55 ANKRD6 ANKS1A ANKS1B ANKUB1 ANO1 ANP32A ANXA11 ANXA2 ANXA5 AOPEP AOX1 AP1AR AP2A2 APBA2 APBB1IP APBB2 APLP2 APOO APPL1 APPL2 APTX ARB2A ARF4 ARFGEF2 ARHGAP10 ARHGAP26 ARHGAP28 ARHGAP31 ARHGAP32 ARHGAP42 ARHGAP5 ARHGAP6 ARHGEF10L ARHGEF6 ARID2 ARID4B ARID5B ARK2C ARL15 ARL17A ARL17B ARL4A ARL8B ARMC8 ARNT ARPC5 ARRB1 ART4 ASAP2 ASAP3 ASCC3 ASH1L ASPH ASRGL1 ASXL3 ATF2 ATF7IP ATF7IP2 ATG2B ATG7 ATL2 ATOSA ATP10D ATP11A ATP11B ATP11C ATP13A3 ATP2B1 ATP2B2 ATP2C1 ATP5F1E ATP5IF1 ATP5MG ATP6V1C1 ATP8B1 ATP9B ATR ATRX ATXN10 ATXN2 ATXN7L1 AUH AVL9 B2M B4GALT1 BACE2 BACH2 BAIAP2L1 BANP BAZ2B BBLN BBS9 BBX BCAM BCAR3 BCKDHB BCL11B BCL2 BCL2L11 BCL2L14 BCL6 BCLAF1 BCR BDP1 BEND7 BEX3 BHMT2 BICD1 BIRC2 BIRC6 BLTP1 BMERB1 BMP2K BMPR2 BNC2 BNIP3 BPTF BRAF BRCA1 BRWD1 BRWD3 BSDC1 BSG BST2 BTAF1 BTBD3 BTBD7 BTBD8 BTBD9 BTF3 BTNL9 BTRC C11orf65 C11orf96 C17orf67 C1GALT1 C1QA C1R C1orf141 C5AR1 C9orf72 CACHD1 CACNA1C CACNA2D1 CACNB2 CACNB4 CALB2 CALM1 CAMK1D CAMK2D CAMTA1 CAP2 CARMIL1 CASK CASP4 CASP6 CASR CAST CAVIN2 CBL CBR4 CBX3 CCBE1 CCDC102B CCDC141 CCDC146 CCDC170 CCDC171 CCDC178 CCDC18 CCDC3 CCDC88A CCDC92 CCDC93 CCM2L CCN1 CCN2 CCN5 CCND2 CCND3 CCNG2 CCNH CCNJL CCS CCSER1 CCT3 CCT4 CD163 CD163L1 CD200 CD2AP CD36 CD47 CD63 CD9 CDC14A CDC27 CDC42 CDC42BPA CDC42BPB CDC73 CDH1 CDH12 CDH23 CDH4 CDIN1 CDK13 CDK19 CDK5RAP2 CDK6 CDK8 CDON CDR2 CDS2 CEACAM1 CEACAM21 CEBPB CEBPD CECR2 CELF1 CELF2 CELSR1 CEMIP2 CENATAC CENPC CENPP CEP112 CEP126 CEP192 CEP295 CEP350 CEP43 CEP63 CEP83 CEP85L CEPT1 CERS6 CERT1 CFAP20DC CFAP70 CFD CFDP1 CFL1 CGGBP1 CHCHD2 CHD1 CHD7 CHFR CHIC1 CHIC2 CHKA CHM CHN1 CHPT1 CHRM3 CHST11 CHST15 CHSY1 CIRBP CLASP1 CLASP2 CLCN5 CLIC1 CLINT1 CLIP2 CLSTN2 CLTA CLU CLYBL CMIP CMTM4 CMTM7 CMTM8 CMYA5 CNKSR3 CNNM2 CNOT4 CNTN1 CNTN4 CNTNAP3 CNTNAP3B COBLL1 COG5 COG6 COL11A1 COL18A1 COL19A1 COL1A1 COL3A1 COL4A4 COL5A1 COL5A2 COL6A1 COL6A3 COMMD1 COMMD6 COQ8A COX4I1 COX7C CPEB3 CPED1 CPM CPNE8 CPQ CPVL CPXM2 CRACD CRADD CRBN CREB3L2 CREBBP CREBRF CRISP3 CRYBG1 CSGALNACT1 CSMD1 CSMD3 CSNK1A1 CSPP1 CSRNP3 CST3 CSTPP1 CTBP2 CTDSPL CTDSPL2 CTNNA2 CTNNA3 CTNNAL1 CTNNB1 CTSC CTTN CUL4A CWC27 CWF19L2 CYBRD1 CYP11A1 CYP17A1 CYP19A1 CYP20A1 CYRIB CYTH1 CYTH3 DAB1 DACH2 DAP3 DAPK1 DAPK3 DAPL1 DARS1 DCC DCDC1 DCDC2 DCLK2 DCP1A DCTN4 DCUN1D4 DDI2 DDX21 DDX5 DENND1A DENND1B DENND2B DENND4A DENND4C DENND5A DENND5B DENND6A DEPTOR DGKD DGKH DGLUCY DHCR24 DHRSX DHX15 DIAPH2 DIAPH3 DICER1 DIP2B DIP2C DIPK1A DIPK2B DLC1 DLG1 DLG2 DLGAP1 DLGAP2 DLGAP4 DMGDH DMXL1 DNAAF9 DNAH11 DNAH7 DNAJA1 DNM1 DNMBP DOC2B DOCK10 DOCK4 DOCK5 DOCK6 DOCK7 DOCK9 DOP1A DPH6 DPP10 DPP4 DPY19L2 DPYD DPYSL3 DRC8 DSCAML1 DSP DST DTWD1 DUSP16 DYNC2H1 DYNC2LI1 DYNLL1 DYRK1A DYSF DZIP1 ECPAS EDF1 EDIL3 EEA1 EEF1A1 EEF1B2 EEF2 EEF2K EEFSEC EEIG2 EEPD1 EFCAB6 EFEMP1 EFNA5 EGFR EHBP1L1 EHF EID1 EIF2AK2 EIF2B3 EIF3E EIF4A2 EIF4B EIF4E3 EIF4G1 EIF5B ELK1 ELL2 ELMO1 ELN ELOVL5 ELP2 ELP4 EMCN EMX2 ENC1 ENG ENO1 ENOSF1 ENSA ENTREP1 ENTREP2 EPB41 EPB41L1 EPB41L4A EPC1 EPC2 EPG5 EPHA6 EPN2 EPS15 EPSTI1 ERBB4 ERC2 ERCC6L2 ERI2 ERI3 ERICH1 ERMP1 ESR1 ESR2 ESRP1 ESYT2 ETS1 ETS2 ETV6 EVC2 EVI5 EVL EXOC2 EXOC5 EXOC6B EXTL2 EYA2 EYS F13A1 FAAH2 FABP4 FABP5 FAM114A1 FAM117B FAM120B FAM135A FAM169A FAM185A FAM193A FAM20A FANCL FAR1 FARS2 FASTKD1 FAT3 FAU FAXDC2 FBXL13 FBXL17 FBXL20 FBXO32 FBXO34 FBXO42 FBXO9 FCGRT FCHO2 FCHSD2 FER FEZ2 FGD4 FGD5 FGF12 FGF2 FGF7 FGFR2 FGGY FHIP1A FHIT FHL1 FHL5 FHOD3 FIGN FKBP5 FLI1 FLRT2 FLT4 FMN1 FMNL1 FMNL2 FN1 FNBP1L FNDC3A FNIP2 FOCAD FOXJ3 FOXK1 FOXL2 FOXP1 FOXP2 FRAS1 FRMD6 FRMPD4 FRS2 FRYL FSCN1 FSHR FTCDNL1 FTH1 FTL FUS FXR1 FYB2 FZD4 G2E3 GAB1 GAB2 GABARAPL2 GABBR1 GABPB2 GABRE GALK2 GALNT11 GALNT15 GALNT17 GALNT18 GAPDH GARNL3 GAS7 GASK1B GATA4 GATA6 GATM GBE1 GBF1 GBP2 GCC2 GCLC GGA2 GGNBP2 GIGYF2 GIPC2 GJA1 GLCCI1 GLI2 GLIS3 GLRX GLS GLYR1 GMDS GNAI2 GNAQ GNAS GNB5 GNG11 GNG12 GNG4 GNPTAB GOLGA1 GOLGB1 GOLM2 GOLPH3 GPAT4 GPATCH2 GPATCH8 GPBP1 GPC5 GPC6 GPCPD1 GPM6A GPR137C GPR75-ASB3 GPX3 GPX4 GRAMD1B GRAPL GRB10 GRB14 GRHL2 GRHPR GRIK1 GRIN2A GRIN2C GRIP1 GRK3 GRK4 GSTA1 GSTCD GSTP1 GTF2E2 GULP1 GXYLT2 H2AC6 H2BC5 H3-3A H3-3B HACE1 HBP1 HDHD3 HECTD2 HECW2 HELZ HERC1 HERC3 HERC4 HERPUD1 HEXD HHAT HHIP HIBCH HIF1A HIF3A HINT1 HIP1 HIPK2 HIPK3 HIVEP2 HIVEP3 HLA-A HLA-B HLA-C HLA-E HLCS HMBOX1 HMCN1 HMGA2 HMGB1 HMGCR HMGCS1 HMGN1 HMGN3 HOMER2 HOXB3 HP1BP3 HPRT1 HRH1 HS2ST1 HS3ST1 HS6ST1 HSD11B1 HSD17B1 HSD3B2 HSPA8 HSPE1-MOB4 HSPG2 HTRA1 HYCC2 HYDIN IBTK ICA1 ICE2 ID3 IDS IFI16 IFI27 IFI44 IFI44L IFITM3 IFT81 IFT88 IGF1R IGF2BP2 IGFBP3 IGFBP4 IGSF11 IKBKB IKZF3 IL4R IL6ST IMMP2L INHA INO80 INO80D INPP1 INPP4A INPP4B INPP5B INPP5D INSIG2 INSL3 INSR INSYN2A INTS10 INTS3 IPO11 IQCH IQCJ-SCHIP1 IRAG1 IRAK3 IRF2 IRF2BP2 IRS2 ITCH ITFG2 ITGA2 ITGA5 ITGA6 ITGA7 ITGA8 ITGAL ITGAV ITGB3BP ITGB8 ITPR2 ITPRID2 ITSN2 JAK2 JAK3 JAKMIP2 JAM2 JAM3 JARID2 JCAD JMJD1C JUNB JUP KANSL1 KANSL1L KANTR KAT2B KAT6A KAT6B KATNAL1 KAZN KCND2 KCNE1 KCNIP4 KCNN3 KCTD3 KCTD9 KDM2A KDM2B KDM3A KDM4B KDM5A KDM5B KDM6A KDR KIAA0825 KIAA1217 KIAA1671 KIAA1958 KIDINS220 KIF1B KIF27 KIFAP3 KIZ KLF3 KLF5 KLF6 KLF9 KLHDC8A KLHL2 KLHL3 KLHL4 KMT2C KMT2E KRABD5 KTN1 LAMA1 LAMA2 LAMA3 LAMA4 LAMA5 LAMB1 LAMP2 LARGE1 LARP1 LCMT1 LCOR LDB2 LDB3 LDHB LDLR LDLRAD3 LEMD3 LEPR LEPROTL1 LGALS1 LGALS3 LGALS8 LGMN LGR5 LHFPL6 LIFR LIMA1 LIMCH1 LIMD1 LINGO2 LIPE LIPH LMBRD1 LMNA LMO7 LNPEP LNPK LONP2 LONRF1 LONRF2 LPAR1 LPCAT2 LPIN2 LPP LRCH1 LRCH2 LRIG1 LRMDA LRP4 LRP5 LRPPRC LRRC1 LRRC17 LRRC37B LRRC49 LRRC8B LRRFIP1 LRRFIP2 LRRTM3 LSAMP LSM14A LY6E LYN LYPD6B LYPLA1 LYST MACO1 MACROD2 MACROH2A1 MAFB MAGED1 MAGI1 MAGI2 MAK MAML3 MAMLD1 MAN1A1 MAN1A2 MAP1LC3B MAP2 MAP2K1 MAP2K5 MAP3K1 MAP3K15 MAP3K2 MAP3K3 MAP3K4 MAP3K8 MAP4K2 MAP4K3 MAP4K4 MAP4K5 MAPK10 MAPK14 MAPK8 MAPKBP1 MAPRE2 MARCHF3 MARCHF6 MARCHF7 MARCHF8 MARCKS MARK3 MAST4 MAT2A MBD2 MBD5 MBNL1 MBNL2 MBOAT7 MBP MBTD1 MCC MCCC1 MCF2L2 MCPH1 MCU MDN1 MED13 MED13L MEF2A MEF2C MEIS1 MEIS2 MERTK MET METTL15 MFHAS1 MFSD1 MFSD11 MGAT4A MGMT MGST1 MIB1 MICAL3 MICU2 MID1 MINDY2 MINDY3 MIPEP MKLN1 MKNK2 MLLT10 MLLT3 MMP16 MMRN1 MNAT1 MOB1B MOB3B MON2 MPDZ MPHOSPH6 MPHOSPH8 MPPED2 MPRIP MRC1 MRO MROH1 MRPL33 MRPS21 MRPS27 MRPS31 MRPS6 MRTFA MRTFB MS4A4A MS4A4E MS4A6A MSMO1 MSR1 MT-ATP6 MT-CO1 MT-CO2 MT-CO3 MT-CYB MT-ND1 MT-ND2 MT-ND3 MT-ND4 MT-ND4L MT-ND5 MTDH MTHFD1L MTM1 MTMR12 MTMR3 MTR MTUS1 MTX2 MVP MXI1 MYCBP2 MYEF2 MYL12A MYL6 MYO1D MYO5B MYO9A MYOCD MYOM1 MYRIP N4BP2L2 NAALADL2 NAMPT NAP1L1 NAPEPLD NARS2 NAV2 NBEA NBPF1 NBPF12 NBPF19 NCKAP1 NCOA2 NCOA3 NCOA7 NCOR1 NCOR2 NDP NDUFAF2 NDUFS5 NEBL NEGR1 NEK10 NEK11 NELL2 NEMF NETO2 NF1 NFAT5 NFIB NFIX NFKBIA NFX1 NFXL1 NFYC NGLY1 NHLRC2 NHLRC3 NHSL1 NIBAN1 NID1 NIPAL3 NIPBL NLGN1 NLK NMD3 NME3 NME7 NNMT NOD1 NOL10 NOP53 NOSTRIN NPAS2 NPL NPNT NR1H4 NR2F2 NR3C1 NR3C2 NR5A1 NR5A2 NR6A1 NRDC NRG2 NRG3 NRP1 NSD3 NSF NSMCE2 NSRP1 NT5C2 NTRK3 NUBPL NUDCD3 NUDT4 NUFIP2 NUMA1 NUMB NUPR1 OBSCN OCLN OGA OGFRL1 OLA1 OOEP OPHN1 ORMDL1 OSBPL6 OSBPL8 OSBPL9 OSMR OTUD3 OXR1 OXSR1 P4HA1 PABPC1 PACSIN2 PAK3 PALMD PAN3 PAPOLA PAPSS2 PARD3 PARD3B PARD6B PARG PARK7 PARM1 PARP11 PARP14 PARP8 PATJ PAWR PAX2 PAX8 PBX3 PCDH11X PCDH7 PCF11 PCGF5 PCM1 PCMTD2 PCNX1 PCSK5 PCSK6 PDCD4 PDCD6IP PDE10A PDE1C PDE2A PDE3A PDE5A PDE7A PDE7B PDIA5 PDK3 PDK4 PDLIM1 PDLIM5 PDPK1 PDPR PDS5A PDSS2 PDXDC1 PDXK PDZRN3 PDZRN4 PEBP1 PECAM1 PELI2 PFDN5 PFKFB3 PFN1 PGAP1 PGP PHC2 PHC3 PHEX PHF14 PHF21A PHF3 PHKA1 PHYKPL PI4KA PIAS1 PIAS2 PIBF1 PICALM PID1 PIEZO2 PIGN PIK3C2A PIK3C2B PIK3CA PIKFYVE PIM3 PIP5K1A PITPNB PJA2 PKD1 PKD2L2 PKHD1L1 PKN2 PKNOX1 PKP2 PKP4 PLA2G4A PLA2G5 PLAAT3 PLCB1 PLCB4 PLCH1 PLCXD3 PLD1 PLEC PLEKHA2 PLEKHA7 PLEKHG1 PLEKHH2 PLGRKT PLS1 PLSCR1 PLXDC2 PLXNA2 PLXNB1 PNKP PNRC1 POC1B PODN PODXL POGZ POLK POM121 POM121C POMP POU2F1 POU5F1 PPARG PPFIA2 PPFIBP1 PPHLN1 PPIA PPIB PPIG PPIP5K2 PPM1B PPM1H PPP1CB PPP1R12A PPP1R13B PPP1R16B PPP1R9A PPP2CB PPP2R2A PPP2R2B PPP2R5E PPP3CB PPP4R2 PPP6R2 PPP6R3 PRDX1 PRELID2 PRELP PREP PREPL PRICKLE2 PRIM2 PRKAR1A PRKAR1B PRKAR2A PRKAR2B PRKCI PRKD1 PRKDC PRKG1 PRKN PRKRIP1 PRLR PROX1 PRP4K PRRC2C PRRX1 PSD3 PSG8 PSIP1 PSMA3 PSMA7 PTAR1 PTBP2 PTBP3 PTCH2 PTEN PTGES3 PTGIS PTK2B PTK7 PTMA PTMS PTP4A2 PTPN1 PTPN12 PTPN13 PTPRE PTPRG PTPRM PTPRQ PTPRS PTS PUM1 PUM2 PUM3 PUS7 PWWP3B PXN QKI QSER1 QSOX1 R3HDM2 RAB11FIP2 RAB1A RAB20 RAB21 RAB28 RAB3GAP1 RAB6A RAB8B RACK1 RAD18 RAD51B RAD9A RAI2 RALB RALGAPB RALGPS2 RAMP3 RANBP9 RAP1B RAPGEF1 RAPGEF4 RAPGEF5 RAPH1 RARRES1 RARS2 RASA1 RASA3 RASAL2 RASGRF2 RASSF8 RB1CC1 RBBP6 RBFOX1 RBFOX2 RBM26 RBM33 RBM41 RBM47 RBMS3 RBP1 RBPJ RBPMS RCBTB1 RCC2 RCOR1 REEP1 RELCH RERG RESF1 REV1 REXO5 RFC1 RFX2 RFX3 RFX7 RGN RGS22 RGS7 RHBDD1 RHOBTB3 RHOJ RHOT1 RIC1 RICTOR RIGI RIMBP2 RIMS2 RIN2 RIPOR2 RNASEH2C RNF122 RNF13 RNF144A RNF144B RNF145 RNF149 RNF150 RNF152 RNF19A RNF24 RNF38 RNF7 RNGTT RNPC3 RO60 ROBO1 ROCK1 ROCK2 RP1 RPGR RPH3AL RPL10 RPL10A RPL11 RPL12 RPL13 RPL13A RPL15 RPL18 RPL19 RPL21 RPL23 RPL23A RPL24 RPL27 RPL27A RPL28 RPL29 RPL3 RPL30 RPL31 RPL32 RPL34 RPL35A RPL36 RPL36AL RPL37 RPL38 RPL4 RPL41 RPL5 RPL6 RPL7 RPL7A RPL7L1 RPLP0 RPLP1 RPLP2 RPRD2 RPS11 RPS12 RPS13 RPS14 RPS15 RPS15A RPS16 RPS18 RPS2 RPS20 RPS23 RPS24 RPS27 RPS28 RPS29 RPS3 RPS3A RPS4X RPS5 RPS6KA2 RPS6KA3 RPS6KA5 RPS6KB1 RPS6KC1 RPS7 RPS9 RPSA RRAGB RREB1 RSBN1 RSRC2 RSU1 RTL9 RTN4 RUFY3 RUNDC3B RUNX1T1 RXRA RYBP RYR2 S100A10 S100A11 S100A13 S100A16 S100A6 S100PBP SAMD12 SAMD4B SAMD8 SAMHD1 SAMTOR SARAF SAT1 SAT2 SBF2 SCAF8 SCAMP1 SCARA3 SCFD1 SCFD2 SCN7A SCN9A SCNN1A SCNN1B SCP2 SDCBP SDCCAG8 SDK1 SDK2 SEC14L1 SEC22A SEC24B SEC24D SEC61B SEC63 SECISBP2L SEL1L3 SEM1 SEMA3A SEMA4D SEMA5A SEMA6A SEMA6D SENP2 SENP7 SEPTIN11 SEPTIN6 SEPTIN7 SEPTIN9 SERF2 SERINC5 SERPINB6 SERPINE1 SERPINE2 SESN1 SESN3 SESTD1 SETBP1 SETD5 SF3B1 SFRP4 SFT2D2 SGCZ SGIP1 SGSM1 SH2D3C SH3BP5 SH3D19 SH3RF1 SH3RF3 SH3YL1 SHANK2 SHANK3 SHLD2 SHOC1 SIGLEC1 SIK3 SIL1 SIMC1 SIN3A SIPA1L3 SKIC3 SKIL SLC16A10 SLC16A7 SLC16A9 SLC20A2 SLC22A23 SLC22A3 SLC24A3 SLC25A17 SLC25A25 SLC25A27 SLC25A36 SLC25A6 SLC26A2 SLC26A3 SLC27A6 SLC2A13 SLC35F5 SLC35G1 SLC38A1 SLC39A11 SLC44A1 SLC44A5 SLC4A7 SLC7A11 SLC7A2 SLC8A1 SLC9A9 SLCO2B1 SLCO3A1 SLF2 SLIRP SLIT3 SLITRK5 SLTM SMAD5 SMARCA1 SMARCB1 SMCHD1 SMG1 SMG5 SMG7 SMS SMURF1 SMURF2 SMYD2 SNCA SNCAIP SNRPN SNX13 SNX25 SNX4 SNX9 SORBS2 SORL1 SOS1 SOS2 SOX18 SOX4 SOX5 SOX6 SP3 SPAG9 SPATA6L SPATS2 SPATS2L SPECC1 SPEN SPG11 SPHKAP SPIDR SPIN1 SPOPL SPPL3 SPRED1 SPRED2 SPTBN1 SPTLC1 SREBF2 SRGAP2B SRGAP3 SRGN SRP14 SRP19 SRPK2 SRPX SRPX2 SRRM2 SRSF9 SSH1 SSH2 SSR2 ST3GAL1 ST3GAL4 ST6GAL1 ST6GAL2 ST6GALNAC3 ST6GALNAC5 ST8SIA1 ST8SIA5 ST8SIA6 STAB1 STAR STARD13 STARD9 STAT3 STAT5B STAT6 STK10 STK11 STK17A STK17B STK3 STK33 STK38 STK4 STON1-GTF2A1L STON2 STOX2 STPG2 STRADB STT3B STX18 STX7 STX8 STXBP1 STXBP3 STXBP4 STXBP6 SUCO SUGCT SULF1 SUN1 SUPT20H SUSD1 SUZ12 SV2B SYBU SYN3 SYNE1 SYT1 SYTL4 TAB2 TACC1 TACC2 TACR1 TAFA2 TAFA5 TANC1 TANK TAOK1 TASOR2 TASP1 TBC1D1 TBC1D15 TBC1D19 TBC1D22A TBC1D2B TBC1D4 TBC1D5 TBC1D8 TBCK TBL1X TBXAS1 TC2N TCAF2 TCEA1 TCEAL4 TCEAL9 TCF12 TCF20 TCF4 TCF7L1 TCF7L2 TCHP TDRD10 TDRD3 TEAD3 TEK TENM4 TENT2 TENT4B TENT5A TERF2IP TET1 TET2 TFCP2 TFG TFPI TGM2 THADA THOC2 THSD7A THUMPD1 TIAM1 TIMP1 TLE1 TLE4 TLL1 TLN2 TM2D1 TM9SF3 TMA7 TMED2 TMEM108 TMEM131 TMEM135 TMEM144 TMEM181 TMEM229B TMEM232 TMEM45A TMEM65 TMEM87A TMF1 TMOD3 TMSB10 TMSB4X TMTC2 TNFAIP8 TNFRSF1B TNKS TNKS2 TNRC18 TNRC6A TNRC6B TNS2 TOM1L1 TOM1L2 TOMM7 TOP6BL TOR1AIP2 TPCN1 TPD52L1 TPK1 TPM4 TPRG1 TPST1 TPT1 TRA2A TRAM1 TRANK1 TRERF1 TRIM13 TRIM2 TRIM33 TRIM44 TRIM5 TRIM73 TRIO TRIR TRNAU1AP TRPC1 TRPC6 TRPM3 TRPM7 TRPS1 TRUB1 TSC22D1 TSC22D2 TSGA10 TSHZ1 TSLIG1 TSPAN14 TSPAN18 TSPAN9 TTBK2 TTC17 TTC21B TTC27 TTC39B TTC8 TTLL7 TTN TUBA1B TUBB6 TUSC3 TUT4 TWIST2 TXN2 TXNIP TYW1 UACA UBA1 UBA2 UBA52 UBC UBE2B UBE2D3 UBE2E1 UBE2K UBE4B UBL3 UBN2 UBR2 UBR5 UBTD2 UBXN8 UCK2 UGCG UGGT2 UGT2B7 UIMC1 ULK1 ULK2 ULK4 UMAD1 UNC5C UQCC5 UQCR10 UQCRB USP14 USP24 USP3 USP31 USP32 USP33 USP37 USP40 USP47 USP48 USP6NL UTRN UVSSA VAPA VAPB VAV3 VIM VMP1 VPS13A VPS13B VPS13C VPS41 VPS50 VPS51 VPS53 VPS8 VSTM4 VTI1A VWA8 VWC2 WAC WASF1 WASF2 WASF3 WASHC1 WASHC4 WASL WDFY3 WDPCP WDR20 WDR35 WDR70 WDR72 WDSUB1 WIPF1 WNK2 WNK3 WSB1 WTAP WWC1 WWC3 WWOX WWTR1 XAF1 XKR6 XPO1 XPO5 XPO6 XPR1 XRN1 XRRA1 YAF2 YBX3 YLPM1 YPEL2 YTHDC1 YWHAQ YY1AP1 ZBTB16 ZBTB20 ZBTB44 ZBTB46 ZBTB7C ZC3H14 ZC3H6 ZC3H7B ZC3HAV1 ZCCHC14 ZCCHC2 ZCCHC7 ZDBF2 ZDHHC17 ZDHHC21 ZFAND5 ZFHX3 ZFP36L1 ZFP36L2 ZFPM2 ZFR ZMAT1 ZMIZ1 ZNF100 ZNF117 ZNF124 ZNF160 ZNF208 ZNF292 ZNF385D ZNF438 ZNF483 ZNF516 ZNF521 ZNF532 ZNF562 ZNF565 ZNF596 ZNF608 ZNF609 ZNF611 ZNF618 ZNF638 ZNF654 ZNF680 ZNF704 ZNF75D ZNF761 ZNF765 ZNF782 ZNF81 ZNF90 ZNF98 ZRANB1 ZSCAN5A ZSWIM5 ZSWIM6

Column: 43587_2024_762_MOESM3_ESM.xlsx-ST7-Supplementary_Table_7_HIF-1_pathway-related_DEGs_that_were_up-regulated_in_CDKN1A_cells
Genes (69): ACO1 AHCYL1 AKAP12 AKT2 AKT3 ARNT ATP2B4 BANP BCL2 BNIP3 C3 CAMK2D CASK CBLB CDKN1A CHST11 CHSY1 COL18A1 DDIT4 EEF2 EGLN1 ENO1 GAPDH GBE1 H6PD HBB HIF1A HK2 HSPA1B ID2 INSIG2 INSR IRS2 KAT2B LONP2 LPIN1 MAP2K1 MBTPS1 MT-ND2 NAMPT NCOA7 NDUFS2 NNMT NR4A3 PDK1 PDK3 PFKFB3 PGK1 PID1 PLCG2 PLIN5 PLSCR1 PPP4R3B PRKAG2 PSEN1 PTGIS RORA RPS14 RPS9 SDHA SH3BP5 SLC25A12 SLC2A13 SLC2A3 SLC39A14 SND1 STAT3 TFRC TTC39B

Column: 43587_2024_762_MOESM3_ESM.xlsx-ST8-Unnamed_7
Genes (449): ALX3 ARGFX ARNT2 ATF2 ATF3 ATF4 ATF6 ATF7 BACH1 BACH2 BARX1 BARX2 BATF BATF3 BCL6 BCL6B BHLHE40 BHLHE41 BSX CDX1 CDX2 CDX4 CEBPA CEBPB CEBPD CEBPE CEBPG CREB1 CREB3 CREB3L1 CREB3L4 CREM CTCF CTCFL CUX1 CUX2 DBP DLX5 DLX6 DMRT3 DMRTA2 DMRTC2 DPRX DRGX DUX4 DUXA E2F2 E2F4 E2F6 EBF1 EBF3 EGR1 EGR2 EGR3 EGR4 EHF ELF1 ELF2 ELF3 ELF4 ELF5 ELK1 ELK3 ELK4 EMX1 EMX2 EN1 EN2 EOMES ERF ERG ESR1 ESR2 ESRRA ESRRB ESX1 ETS1 ETS2 ETV1 ETV2 ETV3 ETV4 ETV5 ETV6 EVX1 EVX2 FEV FIGLA FLI1 FOS FOSL1 FOSL2 FOXA1 FOXA2 FOXA3 FOXB1 FOXC1 FOXC2 FOXD1 FOXD2 FOXE1 FOXF2 FOXG1 FOXH1 FOXI1 FOXK1 FOXK2 FOXL1 FOXN3 FOXO3 FOXO4 FOXO6 FOXP1 FOXP2 FOXP3 GABPA GATA1 GATA2 GATA3 GATA4 GATA5 GATA6 GBX1 GBX2 GFI1 GMEB2 GRHL1 GRHL2 GSX1 GSX2 HAND2 HES1 HES2 HESX1 HIC2 HINFP HLF HMBOX1 HNF1A HNF1B HOXA1 HOXA10 HOXA13 HOXA2 HOXA4 HOXA5 HOXA6 HOXA7 HOXB13 HOXB2 HOXB3 HOXB4 HOXB5 HOXB6 HOXB7 HOXB8 HOXB9 HOXC10 HOXC11 HOXC4 HOXC8 HOXC9 HOXD10 HOXD11 HOXD12 HOXD13 HOXD3 HOXD4 HOXD8 HOXD9 HSF1 HSF2 HSF4 IKZF1 IRF1 IRF2 IRF3 IRF4 IRF5 IRF7 IRF8 IRF9 ISL2 ISX JDP2 JUN JUNB JUND KLF10 KLF11 KLF13 KLF14 KLF15 KLF16 KLF17 KLF2 KLF3 KLF4 KLF5 KLF6 KLF9 LBX1 LBX2 LEF1 LHX1 LHX2 LHX5 LHX6 LHX9 LMX1A LMX1B MAF MAFA MAFG MAFK MAZ MEF2A MEF2B MEF2C MEF2D MEIS1 MEIS2 MEIS3 MEOX1 MEOX2 MGA MITF MIXL1 MLX MLXIPL MNX1 MSANTD3 MSX1 MSX2 MYF5 MYOD1 MYOG NEUROD1 NFATC2 NFATC3 NFATC4 NFE2 NFE2L1 NFIA NFIB NFIC NFIL3 NFIX NFYA NFYB NFYC NKX2-2 NKX2-3 NKX2-5 NKX2-8 NKX6-1 NKX6-2 NKX6-3 NOTO NR1D1 NR1D2 NR1H4 NR1I2 NR1I3 NR2C1 NR2F1 NR2F2 NR3C1 NR3C2 NR4A1 NR4A2 NR5A1 NR6A1 NRF1 ONECUT1 ONECUT2 ONECUT3 OSR1 PAX1 PAX3 PAX4 PAX5 PAX6 PAX7 PAX9 PBX1 PBX2 PBX3 PDX1 PHOX2A PHOX2B PKNOX1 PKNOX2 POU1F1 POU2F1 POU2F2 POU2F3 POU3F1 POU3F2 POU3F3 POU3F4 POU4F1 POU4F2 POU4F3 POU5F1 POU5F1B POU6F1 POU6F2 PPARG PRDM1 PRDM4 PROP1 PROX1 PRRX1 PRRX2 RARA RAX RAX2 RBPJ REL RELA REST RFX1 RFX2 RFX3 RFX4 RFX5 RORA RREB1 RUNX2 RUNX3 SCRT1 SCRT2 SHOX SIX1 SIX2 SNAI1 SNAI2 SNAI3 SOX10 SOX12 SOX13 SOX14 SOX15 SOX18 SOX2 SOX21 SOX4 SOX8 SOX9 SP1 SP2 SP3 SP4 SP8 SP9 SPDEF SPI1 SPIB SPIC SRF SRY STAT1 STAT3 TBR1 TBX1 TBX15 TBX18 TBX19 TBX2 TBX20 TBX21 TBX3 TBX4 TBX5 TBX6 TBXT TCF3 TCF4 TCF7 TCF7L1 TCF7L2 TCFL5 TEAD1 TEAD2 TEAD3 TEAD4 TEF TF TFAP2B TFAP2C TFCP2 TFDP1 TFE3 TFEB TFEC TGIF1 TGIF2 THAP1 TLX2 TP53 TP63 TP73 TWIST1 UNCX USF1 USF2 VAX1 VAX2 VENTX VSX1 VSX2 XBP1 YY1 YY2 ZBTB12 ZBTB14 ZBTB18 ZBTB26 ZBTB32 ZBTB33 ZBTB7A ZBTB7C ZEB1 ZFP42 ZIC1 ZIC3 ZIC4 ZIC5 ZKSCAN1 ZKSCAN5 ZNF135 ZNF136 ZNF140 ZNF143 ZNF148 ZNF24 ZNF263 ZNF341 ZNF382 ZNF384 ZNF410 ZNF449 ZNF528 ZNF652 ZNF684 ZNF740 ZNF75D ZSCAN4

Column: 43587_2024_762_MOESM3_ESM.xlsx-ST9-Unnamed_7
Genes (334): ALX3 ARGFX ATF2 ATF3 ATF4 ATF6 ATF7 BACH1 BACH2 BARHL2 BARX2 BATF BATF3 CDX1 CDX2 CDX4 CEBPA CEBPB CEBPD CEBPE CEBPG CENPB CREB1 CREB3 CREM CTCF CUX2 DLX5 DLX6 DMRTA2 DMRTC2 DPRX DUX4 DUXA E2F2 E2F4 EGR1 EGR2 EHF ELF1 ELF2 ELF3 ELF4 ELF5 ELK1 ELK3 ELK4 ERF ERG ESR1 ESR2 ESRRA ESRRB ETS1 ETS2 ETV1 ETV2 ETV3 ETV4 ETV5 ETV6 EVX1 FEV FIGLA FLI1 FOS FOSL1 FOSL2 FOXA1 FOXA2 FOXA3 FOXB1 FOXC1 FOXC2 FOXD1 FOXD2 FOXE1 FOXF2 FOXG1 FOXH1 FOXI1 FOXK1 FOXK2 FOXL1 FOXN3 FOXO3 FOXO4 FOXO6 FOXP1 FOXP2 FOXP3 GABPA GATA1 GATA2 GATA3 GATA4 GATA5 GATA6 GFI1 GLI2 GLI3 GRHL1 GRHL2 GSX1 HAND2 HIC2 HLF HMBOX1 HNF1A HNF1B HOXA10 HOXA13 HOXA4 HOXB13 HOXB3 HOXB9 HOXC11 HOXC12 HOXC9 HOXD10 HOXD11 HOXD12 HOXD13 HOXD9 IKZF1 IRF1 IRF2 IRF3 IRF4 IRF5 IRF6 IRF7 IRF8 IRF9 ISX JDP2 JUN JUNB JUND KLF10 KLF11 KLF14 KLF15 KLF16 KLF2 KLF3 KLF4 KLF5 KLF6 KLF9 LBX1 LEF1 LHX5 LMX1A LMX1B MAF MAFA MAFG MAFK MAZ MEF2A MEOX2 MGA MITF MIXL1 MYB MYF5 MYF6 MYOD1 MYOG NEUROD1 NFATC4 NFE2 NFE2L1 NFIA NFIB NFIC NFIL3 NFIX NFYA NFYB NFYC NHLH1 NHLH2 NKX2-2 NKX2-5 NKX6-1 NKX6-2 NKX6-3 NR1D1 NR1D2 NR1H4 NR2C1 NR2C2 NR2F1 NR2F2 NR3C1 NR3C2 NR4A1 NR4A2 NR5A1 NR6A1 NRF1 NRL ONECUT1 ONECUT2 ONECUT3 OSR1 PAX1 PAX3 PAX5 PAX6 PAX9 PBX1 PBX2 PBX3 PHOX2A PHOX2B PKNOX1 POU1F1 POU2F2 POU2F3 POU3F1 POU3F2 POU3F3 POU3F4 POU4F1 POU4F2 POU4F3 POU5F1B POU6F1 POU6F2 PPARG PRDM4 PROP1 PRRX1 RARA RAX2 RBPJ RFX1 RFX2 RFX3 RFX4 RFX5 RORA RREB1 RUNX2 RUNX3 SCRT1 SCRT2 SHOX SIX1 SIX2 SNAI1 SNAI2 SNAI3 SOX10 SOX12 SOX13 SOX14 SOX15 SOX18 SOX2 SOX21 SOX4 SOX8 SOX9 SP1 SP2 SP3 SP4 SP8 SP9 SPDEF SPI1 SPIB SPIC SRF SRY STAT3 TBR1 TBX15 TBX19 TBX2 TBX20 TBX21 TCF3 TCF4 TCF7 TCF7L1 TCF7L2 TCFL5 TEAD1 TEAD2 TEAD3 TEAD4 TF TFCP2 TFE3 TFEB THAP1 THAP11 TWIST1 UNCX USF1 USF2 VENTX VSX1 VSX2 XBP1 YY1 YY2 ZBTB12 ZBTB18 ZBTB32 ZBTB33 ZBTB7A ZBTB7C ZEB1 ZFP42 ZFP57 ZKSCAN5 ZNF135 ZNF143 ZNF148 ZNF24 ZNF263 ZNF282 ZNF382 ZNF384 ZNF410 ZNF460 ZNF652 ZNF75D

Column: 43587_2024_762_MOESM3_ESM.xlsx-ST17-Unnamed_8
Genes (378): ABCF1 ABHD12 ACACA ACMSD ACSBG1 ACSL1 ACSL3 ADNP ADSS2 AKAP13 ANAPC4 APOLD1 APTX ARID3B ARL14EP ARL6IP4 ASB8 ATAD2B ATAT1 BAG6 BCL2 BCL2L11 BGLAP BIRC6 BLNK BLOC1S2 BMP4 BMPR1B BOD1L1 BRCA1 BRCA2 BRME1 BRWD1 BTBD1 C5orf47 C6orf136 CAPRIN2 CARF CBFA2T2 CBFA2T3 CBY1 CC2D1A CCDC200 CCNJ CCNT2 CCT6A CDIP1 CDK2AP1 CHAC1 CHAMP1 CHD7 CHEK2 CHUK CIT CNEP1R1 CNNM2 CNOT8 COG1 CPEB1 CPNE1 CWF19L1 DCAF4L1 DDIT4L DDX17 DDX43 DDX5 DEFB125 DENND1A DEPTOR DHX16 DIDO1 DMC1 DMRT1 DNA2 DNAJA3 DNAJC11 DNAJC7 DNER DPM1 DPPA3 DYSF EAPP EGLN1 EGLN3 EIF3M EIF4E EIF4EBP1 ELAVL2 ENTPD6 ERBB2 ERLIN1 ESYT2 EXO1 FAAP24 FAM227A FANCA FANCB FANCI FANCM FAXDC2 FGFRL1 FIGNL1 FNDC4 FOXO1 FRYL FSHB FTO GAB2 GCKR GDI2 GEMIN5 GID8 GJA9 GK GMPR GNAS GORASP2 GPC2 GPCPD1 GRIP1 GSPT1 GSTM4 GTF2A1L GTF2H5 H3C13 HELB HELQ HERC1 HERC4 HIRA HK3 HLA-B HLA-DQA1 HMGB1 HMOX2 HOXD3 HOXD4 ICA1L IDUA IFT172 IGF1 IKZF1 IL4I1 IMPG2 ING4 INHBB INHBC INO80 IP6K1 IPO8 ITIH3 KDELR3 KHDC3L KIF9 KLF10 KPNA3 KRTCAP3 L3MBTL3 LARP1 LBR LCMT2 LHFPL5 LRRC41 LY6G5B MAP1A MAPDA MBTPS2 MCM10 MDC1 METAP1D MICA MILR1 MIS18BP1 MORN3 MPHOSPH9 MRPL22 MRPS31 MSH6 MSI2 MSL2 MTNAP1 MTRFR MYCBP MYPN NADK2 NANOS3 NBEAL1 NBR1 NDUFV3 NEB NECAB3 NFS1 NINL NIPSNAP2 NLRP11 NLRP4 NLRP8 NMRAL1 NMRK2 NOBOX NRBP1 NRM NSUN4 OCIAD1 OOEP OPA1 OR14J1 P3H2 PARL PCCB PECR PEX11G PEX5 PFKM PGAP3 PHF20 PITPNM2 PIWIL1 PMF1 PNMT PNP POLG POLG2 POMGNT1 PPARG PPIH PPIP5K1 PPM1F PPM1G PPP1CB PPP1R18 PPP1R1B PPP2R3A PPP5C PRIM1 PRKDC PRR3 PRRC2A PSG1 PSMG1 PSPH PTPN23 R3HDM2 RAD18 RAD54L RANBP3L RASAL2 RBBP8 RBM25 RBM26 RBM39 RBM46 REV3L RHBDL2 RIBC2 RIF1 RILPL2 RMDN3 RND2 RNF114 RNF220 RNF44 ROMO1 RPA1 RPAIN RREB1 RSL1D1 RSRC2 RTEL1 RUNX1 SACK1F SCAP SCYL3 SELE SENP7 SERAC1 SIRT1 SKP2 SLC10A4 SLC16A10 SLC17A9 SLC25A12 SLC60A2 SLC9A8 SLCO4A1 SLMAP SNTA1 SNX17 SNX6 SPAG4 SPATA2 SPDYA SPDYE3 SPIDR SPIRE2 SPRTN SPRY4 SRP9 SRPK1 STAC3 STAG1 STAG3 STARD3 STX6 SUMF2 SYCP2L SYNJ2 SYSRN TASOR2 TBC1D1 TCAP TDRD3 TENT4A TGM7 TIPARP TLK1 TMEM106A TMEM120B TMEM150B TNPO3 TNRC18 TOP3B TP53BP1 TP63 TRA2A TRMT10C TRMT61B TSC22D2 TTC28 TUBGCP4 U2SURP UBE2L3 UBE2V2 UBXN2A UFD1 UIMC1 UPRT UQCRC1 UQCRH USP3 USP34 USP7 USPL1 VAT1 VCF1 VPS50 WDR12 WNK1 WTAP XBP1 XRCC5 YBX2 YBX3 YDJC YY2 ZAR1 ZBTB7A ZCCHC2 ZCCHC4 ZCCHC8 ZDHHC15 ZFP42 ZFPM1 ZNF143 ZNF208 ZNF257 ZNF275 ZNF276 ZNF346 ZNF513 ZNF638 ZNF704 ZNF728 ZNF91 ZNRF3 ZRANB1 ZSCAN29 ZXDC
